Paper: PMC11338913
Gene lists read by software from the paper's tables and supplementary files (Rummagene). Names were converted to human gene symbols, whatever the organism studied; row order is not kept.

Column: fgene-15-1434681.nxml-TABLE_5-Unnamed_0
Genes (11): ABTB2, CAT, CCR1, CCR2, CCR3, CCR5, CCR9, CXCR6, DPP9, SACM1L, TIPE1

Column: Table1.DOCX-8-TF2
Genes (45): AR, ATF1, ATF4, CEBPA, CEBPB, CEBPD, CEBPE, CEBPG, CUX1, CUX2, DBP, E2F1, ELF1, EP300, HINFP, HLF, HNF4A, IL6, IRF5, JUN, MAFB, MLX, MSX1, MXI1, MYC, NFIL3, NR3C1, NRF1, ONECUT1, ONECUT2, PAX9, PITX2, RAD21, REST, RFX5, RUNX2, RUNX3, SOAT1, SOX5, SRF, TEF, TFCP2, TLX2, TP73, ZFX

Column: Table1.DOCX-9-TF2
Genes (90): AR, ATF1, BARHL1, BARHL2, BARX1, BDP1, BSX, CDC5L, CDX1, CDX2, ESRRA, FOXA2, FOXC1, FOXD1, FOXD2, FOXD3, FOXF1, FOXF2, FOXG1, FOXI1, FOXJ1, FOXJ2, FOXJ3, FOXK1, FOXL1, FOXO1, FOXO3, FOXO4, FOXP1, FOXP2, FOXQ1, GATA4, HNF1B, HNF4A, HNF4G, HOXA10, HOXA11, HOXA13, HOXA9, HOXB13, HOXB9, HOXC10, HOXC11, HOXC13, HOXC9, HOXD10, HOXD11, HOXD12, HOXD13, HOXD9, IRF2, JUN, LEF1, MEF2A, MNX1, MYBL1, MYEF2, NANOG, NKX2-1, NKX3-1, NKX3-2, NR2F1, NR3C1, NR5A2, NR6A1, PAX2, PAX5, PBX1, PDX1, PGR, PHOX2B, PPARA, PPARG, PROP1, RFX1, RREB1, RXRA, SOX14, SRY, STAT5A, TBP, TBX5, TCF7, TCF7L1, TCF7L2, TRIM63, UNCX, VDR, VENTX, ZNF35

Column: Table1.DOCX-10-TF2
Genes (57): BARHL2, CDX2, CEBPA, CEBPB, CEBPD, CTCF, CUX1, EOMES, EP300, ESRRG, FOXA1, FOXD1, FOXD2, FOXM1, FOXO1, FOXO3, FOXO6, FOXQ1, HLX, HOXB7, HOXD8, IRX2, IRX3, IRX4, IRX5, IRX6, MEF2A, MYB, MYBL1, MYEF2, NR2E1, NR2F2, NR3C1, PAX4, PBX1, PITX1, PROX1, RFX2, RFX3, RFX4, RHOXF1, RXRA, SCRT2, SIX5, SOX10, SOX9, SRY, TBP, TBR1, TBX2, TBX20, TBX21, TBX5, TBXT, TEAD1, TP53, ZNF384

Column: Table1.DOCX-11-TF2
Genes (49): BCL6B, BDP1, CREB1, E2F1, E2F4, EGR1, EHF, ELF1, ELF3, ELF4, ELK1, ELK3, ELK4, ERG, ETS1, ETV4, ETV5, FEV, FLI1, GABPA, GATA1, GATA2, GATA3, GATA4, HDAC2, HIC2, HMGN3, MAX, MZF1, NFE2, NHLH1, PITX2, REST, RFX1, RUNX1, SOX10, SP1, SPDEF, SRF, TAL1, TCF12, TEAD3, TRIM63, ZBTB6, ZBTB7A, ZIC1, ZIC2, ZIC3, ZNF589

Column: Table1.DOCX-12-TF2
Genes (47): AR, CEBPA, CEBPB, CREB1, CREB3, EGR1, ELF1, EN1, EP300, ESRRA, ESRRB, ESRRG, HNF4A, IRF1, IRF2, IRF3, IRF5, IRF9, NR2F1, NR2F6, NR4A2, NR5A1, NR6A1, OVOL2, PATZ1, POU3F2, REST, RUNX1, RUNX2, RUNX3, RXRA, SIX5, SOAT1, SOX1, SOX10, SOX14, SOX2, SOX8, SPI1, SPIB, STAT6, TBX1, TEAD2, TFCP2, ZBTB33, ZNF652, ZNF740
